Paper: PMC4625362
Source: Rummagene, which extracts columns of genes from supplementary tables. Genes are given as human symbols even where the study used another organism, and not in the table's order.

Column: main.nxml--Target_mRNA
Caption: and 45 s at 72 °C. Primers used in this study are depicted in **Table 1**  Primers used in this studyCD3E[31]GAPDHHPRT[7]KLF2MxASLFN5SLFN11SLFN12SLFN12LSLFN13SLFN14
Genes (9): SLFN14, MX1, SLFN5, SLFN13, SLFN11, SLFN12, SLFN12L, KLF2, GAPDH
